Paper: PMC11480982
Gene lists read by software from the paper's tables and supplementary files (Rummagene). Names were converted to human gene symbols, whatever the organism studied; row order is not kept.

Column: ci4c00434.nxml-Table_3-gene_name
Genes (20): APOB, C1RL, CA1, CP, CPB2, CPN2, FN1, GAPDH, HBA1, HBA2, HBB, HBD, HSPG2, IGFALS, LRG1, LUM, ORM2, PRSS1, SERPINF1, TNXB

Column: ci4c00434_si_002.xlsx-Al_R5-Gene; ci4c00434_si_002.xlsx-SiO2_R5-Gene; ci4c00434_si_002.xlsx-SiO2_R38-Gene; ci4c00434_si_002.xlsx-SiO2_Plane-Gene
Genes (205): A1BG, A2M, ACTA1, ACTB, ACTC1, ACTG1, AFM, AGT, AHSG, ALCAM, AMBP, ANPEP, ANXA1, APCS, APOA1, APOA2, APOA4, APOB, APOC1, APOC2, APOC3, APOD, APOE, APOF, APOH, APOL1, APOM, ATRN, AZGP1, B2M, BCHE, BTD, C1QA, C1QC, C1RL, C1S, C2, C3, C4A, C4B, C4BPA, C4BPB, C5, C6, C7, C8A, C8B, C8G, C9, CA1, CD14, CD163, CD44, CD5L, CDH5, CFB, CFD, CFH, CFHR1, CFHR2, CFHR3, CFHR5, CFI, CFP, CHL1, CLEC3B, CLU, CNDP1, COL6A3, COMP, CP, CPB2, CPN1, CPN2, CRP, CSF1R, CST3, DBH, ECM1, EFEMP1, ENPP2, F10, F11, F12, F13A1, F13B, F2, F5, F7, F9, FBLN1, FCN2, FCN3, FETUB, FGA, FGB, FGG, FN1, GAPDH, GC, GGH, GP1BA, GPLD1, GPX3, GSN, HABP2, HBA1, HBA2, HBB, HBD, HGFAC, HP, HPR, HPX, HRG, HSPG2, ICAM1, IGF2, IGFALS, IGFBP3, IGLL1, IGLL5, ITIH1, ITIH2, ITIH3, ITIH4, JCHAIN, KLKB1, KNG1, KRT1, KRT10, KRT14, KRT16, KRT2, KRT5, KRT6A, KRT7, KRT75, KRT77, KRT79, KRT8, KRT9, LBP, LCAT, LCP1, LGALS3BP, LOC102723407, LOC102724971, LPA, LRG1, LUM, LYVE1, LYZ, MASP1, MBL2, MCAM, NCAM1, ORM1, ORM2, PCOLCE, PGLYRP2, PI16, PIGR, PLG, PON1, POTEF, PPBP, PRG4, PROC, PROS1, PRSS1, PTGDS, PZP, QSOX1, RBP4, RNASE1, S100A9, SAA1, SAA2, SAA4, SELENOP, SELL, SERPINA1, SERPINA10, SERPINA3, SERPINA4, SERPINA5, SERPINA6, SERPINA7, SERPINC1, SERPIND1, SERPINF1, SERPINF2, SERPING1, SHBG, TF, TGFBI, THBS1, TLN1, TNXB, TTR, VASN, VCAM1, VTN, VWF
